Paper: PMC4466530
Gene lists read by software from the paper's tables and supplementary files (Rummagene). Names were converted to human gene symbols, whatever the organism studied; row order is not kept.

Column: ppat.1004979.s009.xlsx-Sheet1-Gene_Name
Caption: ARID2 (miR-BART8), CREBBP and SH2B3 (miR-BART16) and finally PPP3R1, PAK2 and TP53INP1 (miR-BART22) (see **S4 Table**)  Current literature on 10 pro-apoptotic candidate genes.Listed is the published evidence arguing that these 10 candidate target mRNAs for the anti-apoptotic miR-BARTs encode cellular proteins that are pro-apoptotic and/or anti-proliferative. Information including key findings, references and PMID are shown.(XLSX)  Click here for additional data file
Genes (9): CREBBP ARID2 PAK2 CASZ1 TP53INP1 INTS6 SH2B3 FEM1B PPP3R1
